Source: Rummagene, which extracts columns of genes from supplementary tables. Genes are given as human symbols even where the study used another organism, and not in the table's order.

Genes (13): ACTB ALDH1A1 CDH1 CXCR4 MMP9 NANOG NOS1 NOS2 NOS3 PROM1 RPL18 S100A8 SOX2
Column: main.nxml--Gene_Name

Paper: PMC6409427
